Source: Rummagene, which extracts columns of genes from supplementary tables. Genes are given as human symbols even where the study used another organism, and not in the table's order.

Genes (7): CCN2, GAPDH, TIMP1, VEGFA, E2F3, MMP2, MMP9
Column: IJBMS-22-128.nxml--Name
Caption: followed by a melting curve (a gradual increase from 72 °C to 95 °C). **Table 1**  Primer sequences used in real-time RT-PCR analysisGAPDHVEGFACTGFMMP-2MMP-9TIMP-1TIMP-2E2F3HIF-1αCathepsin D

Paper: PMC6396987
